Paper: PMC6607448
Gene lists read by software from the paper's tables and supplementary files (Rummagene). Names were converted to human gene symbols, whatever the organism studied; row order is not kept.

Column: LSA-2018-00280_TableS1.xlsx-SG_Proteome-SG_Proteome_Combined_Jain_et_al_Cell_2016_Markmiller_et_al_Cell_2018
Genes (708): ABCF1, ACIN1, ACTBL2, ACTR1A, ACTR1B, ADAR, ADD1, AGO1, AGO2, AHSA1, AIMP2, AKAP12, AKAP8L, AKAP9, ALDH18A1, ALDH3A2, ALYREF, ANG, ANP32E, ANXA1, ANXA11, ANXA6, ANXA7, APEX1, APOBEC3G, AQR, ARPC1B, ATAD2, ATAD3A, ATP2C1, ATP5F1A, ATXN2, ATXN2L, BAG2, BAG3, BAG4, BANF1, BAZ1B, BCCIP, BCLAF1, BRAT1, BRD7, BRF1, CALML5, CALR, CALR3, CAMSAP1, CAP1, CAPRIN1, CAPZA2, CARHSP1, CARM1, CASC3, CBFB, CBX1, CBX3, CCAR1, CCDC124, CCDC9B, CCP110, CCR4, CCT3, CCT6A, CDC37, CDC5L, CDC73, CDK1, CDK2, CDV3, CELF1, CELF2, CELF3, CENPB, CFL1, CHCHD3, CHORDC1, CHP1, CIP2A, CIRBP, CIT, CKAP4, CLIC4, CLINT1, CLPP, CNBP, CNN2, CNN3, CNOT1, CNOT12, CNOT2, CNOT8, COIL, COPB2, CORO1B, CORO1C, CPEB1, CPEB2, CPEB3, CPEB4, CPSF3, CPSF6, CPSF7, CRKL, CRYAB, CSDE1, CSE1L, CSTB, CSTF1, CSTF2T, CTNNA2, CTNND1, CTTN, CTTNBP2NL, CWC22, CYFIP2, CYP20A1, DAZAP1, DAZAP2, DAZL, DCD, DCP1A, DCP1B, DCP2, DCTN1, DCTPP1, DDX1, DDX17, DDX19A, DDX21, DDX39A, DDX39B, DDX3X, DDX3Y, DDX47, DDX5, DDX50, DDX6, DERA, DHX15, DHX30, DHX33, DHX36, DHX58, DHX9, DISC1, DKC1, DNAJA1, DNAJC7, DNAJC8, DPYSL2, DPYSL3, DROSHA, DSP, DST, DSTN, DTX3L, DYNC1H1, DYNLL2, DYRK3, DZIP1, EDC3, EDC4, EFTUD2, EIF1B, EIF2A, EIF2AK1, EIF2AK2, EIF2S1, EIF2S2, EIF2S3, EIF3A, EIF3B, EIF3C, EIF3D, EIF3E, EIF3F, EIF3G, EIF3H, EIF3I, EIF3J, EIF3K, EIF3L, EIF3M, EIF4A1, EIF4A2, EIF4A3, EIF4B, EIF4E, EIF4ENIF1, EIF4G1, EIF4G2, EIF4G3, EIF4H, EIF5, EIF5A, EIF5A2, EIF5B, ELAVL1, ELAVL2, ELAVL3, ELAVL4, ELP2, EPPK1, ESYT1, ETF1, EWSR1, FAM120A, FAM168A, FAM168B, FAM193B, FASTK, FBL, FEN1, FHL1, FLNA, FLNB, FLNC, FMR1, FNDC3B, FSCN1, FTSJ3, FUBP1, FUBP3, FUS, FXR1, FXR2, G3BP1, G3BP2, GABARAPL2, GATD3, GBP2, GEMIN7, GFPT1, GIGYF1, GIGYF2, GLO1, GLRX3, GNB2, GPD2, GRB2, GRB7, GRSF1, GSPT1, GSPT2, GTF3C2, H1-0, H1-10, H2AC6, H2AZ2, H3-3B, HABP4, HDAC6, HELZ, HELZ2, HMGA1, HMGB3, HMGN1, HNRNPA0, HNRNPA1, HNRNPA2B1, HNRNPA3, HNRNPAB, HNRNPC, HNRNPD, HNRNPDL, HNRNPF, HNRNPH1, HNRNPH2, HNRNPH3, HNRNPK, HNRNPL, HNRNPM, HNRNPR, HNRNPU, HNRNPUL1, HOPX, HP1BP3, HSP90AA1, HSPA1A, HSPA4, HSPA8, HSPA9, HSPB1, HSPD1, HTT, IGF2BP1, IGF2BP2, IGF2BP3, IK, ILF2, ILF3, IMMT, IMPDH2, IPO7, IPO8, ITGB1, KANK2, KCTD12, KHDRBS1, KHDRBS3, KHSRP, KIF23, KLC1, KPNA1, KPNA2, KPNA3, KPNA4, KPNA5, KPNA6, KPNB1, KRT18, LARP1, LARP1B, LARP4, LARP4B, LASP1, LBR, LEMD3, LIN28A, LIN28B, LMNA, LMNB1, LPP, LSM1, LSM12, LSM14A, LSM14B, LSM3, LUC7L, LUZP1, LYST, MACF1, MACROH2A1, MACROH2A2, MAEL, MAGEA4, MAGED1, MAGED2, MAGI1, MAGOHB, MAP1LC3A, MAP4, MAP4K4, MAPK8, MAPRE1, MAPRE2, MATR3, MBNL1, MCCC2, MCM4, MCM5, MCM7, MCRIP1, MCRIP2, METAP1, METAP2, METTL2B, MEX3A, MEX3B, MEX3C, MFAP1, MKI67, MOV10, MSH6, MSI1, MSI2, MTCL3, MTFR1L, MTHFD1, MTPN, MYCBP, MYEF2, MYO1C, MYO6, NELFE, NEXN, NKRF, NOLC1, NONO, NOP56, NOP58, NOSIP, NOVA2, NPM1, NSFL1C, NSUN2, NTMT1, NUCLEOLIN, NUDC, NUFIP2, NUMA1, NUP205, NUP210, NUP214, NUP62, NUP93, NUP98, NXF1, OAS1, OAS2, OAS3, OGFOD1, OGG1, OGN, OTUD4, P4HB, PABPC1, PABPC3, PABPC4, PABPC4L, PABPC5, PAK4, PALLD, PAN2, PAN3, PARG, PARN, PARP1, PARP12, PATL1, PAWR, PCBP1, PCBP2, PCCA, PCLAF, PCMT1, PCNA, PDAP1, PDCD6, PDCD6IP, PDIA3, PDLIM1, PDLIM4, PDLIM5, PDS5B, PEF1, PEG10, PELO, PFAS, PFDN4, PFN1, PFN2, PGAM5, PHB2, PHLDB2, PKP1, PKP2, PKP3, PLEC, PNPT1, POLR2B, POM121, PPIG, PPIP5K1, PPME1, PPP1R10, PPP1R18, PPP1R8, PPP2R1A, PPP4C, PQBP1, PRDX1, PRDX4, PRDX6, PRKCA, PRKRA, PRMT1, PRMT5, PRPF6, PRPF8, PRRC2A, PRRC2B, PRRC2C, PSD3, PSMD2, PSPC1, PTBP1, PTBP3, PTGES3, PTK2, PUM1, PUM2, PURA, PURB, PXDNL, PYCR1, QKI, QPRT, R3HDM1, RAB1A, RAB2A, RACGAP1, RACK1, RAD21, RAD23B, RALY, RAN, RANBP1, RANBP3, RANGAP1, RBBP4, RBFOX1, RBM12B, RBM14, RBM15, RBM17, RBM25, RBM26, RBM3, RBM38, RBM4, RBM42, RBM4B, RBMS1, RBMS2, RBMX, RBPMS, RC3H1, RCC1, RCC2, RECQL, RFC3, RFC4, RGPD3, RHOA, RIGI, RNASEL, RNF114, RNF214, RNH1, RO60, ROCK1, RPL14, RPL3, RPL3L, RPL4, RPS11, RPS14, RPS18, RPS19, RPS24, RPS3, RPS6, RPS6KA3, RPS8, RRBP1, RRP15, RSL1D1, RTCA, RTCB, RTRAF, RUFY3, S100A7A, S100A9, SAE1, SAFB, SAFB2, SAMD4A, SAMD4B, SCO1, SEC23A, SEC24C, SECISBP2, SERBP1, SF1, SF3A3, SF3B2, SF3B3, SFN, SFPQ, SIPA1L1, SLBP, SLC25A5, SLTM, SMARCA1, SMARCA5, SMC3, SMC4, SMG1, SMN1, SMN2, SMU1, SND1, SNRNP200, SNRPF, SNTB2, SORBS1, SORBS3, SORD, SOX14, SPATS2, SPATS2L, SPCS2, SPECC1L, SRI, SRP68, SRP9, SRRM1, SRRM2, SRRT, SRSF1, SRSF10, SRSF3, SRSF4, SRSF5, SRSF7, SRSF9, STAT1, STAU1, STAU2, STIP1, STRAP, SUGP2, SUN1, SYCP3, SYNCRIP, SYNE1, TAF15, TAGLN2, TAGLN3, TARDBP, TCEA1, TCP1, TDRD3, TERT, TIA1, TIAL1, TMEM230, TMOD3, TNKS, TNPO1, TNPO2, TNRC6A, TNRC6B, TNRC6C, TNXB, TOMM34, TPM1, TPM2, TPT1, TRAF2, TRDMT1, TRIM2, TRIM21, TRIM25, TRIM3, TRIM56, TRIP6, TRIR, TSC1, TSLIG3A, TUBA1C, TUBA3C, TUBA4A, TUBB, TUBB3, TUBB4B, TUBB8, TUFM, TUT4, TXN, U2AF1, UBA1, UBAP2, UBAP2L, UBL4A, UBXN4, UPF1, UPF2, UPF3A, UPF3B, USP10, USP11, USP5, USP6, UTP18, VASP, VBP1, VCP, WBP2, WDR62, WNK1, XIRP1, XRCC6, XRN1, XRN2, YARS1, YBX1, YBX3, YEATS2, YES1, YLPM1, YTHDC2, YTHDF1, YTHDF2, YTHDF3, YWHAB, YWHAH, YWHAQ, YWHAZ, ZBP1, ZC3H11A, ZC3H14, ZC3H7A, ZC3H7B, ZC3HAV1, ZFP36, ZNF638

Column: LSA-2018-00280_TableS1.xlsx-SG_Proteome-Overlap_with_NM-HAsol
Genes (67): ADAR, AGO2, AKAP8L, AQR, ATXN2L, CAPRIN1, CCT6A, CNOT1, CPSF3, CSDE1, DAZAP1, DDX17, DDX39B, DDX6, DHX36, EIF2AK2, EIF3B, FAM120A, FMR1, FXR1, FXR2, G3BP1, G3BP2, HNRNPH2, HNRNPUL1, IGF2BP3, IK, KHSRP, LARP1, LARP1B, LARP4, LARP4B, LIN28A, LSM3, MBNL1, MCM5, MOV10, MSI1, NSUN2, NUFIP2, NUP98, PPIG, PRKRA, PRPF6, PSPC1, PTBP3, PURA, RBM15, RFC4, RPL14, RPS19, RPS24, RPS8, SAFB2, SMU1, SNRPF, SRRT, STRAP, SUGP2, SUN1, TSLIG3A, UPF2, USP10, YBX1, YBX3, ZC3H11A, ZC3H14

Column: LSA-2018-00280_TableS1.xlsx-SG_Proteome-Overlap_with_NM-HAagg
Genes (97): ADAR, AKAP8L, ALDH18A1, ANXA6, AQR, ARPC1B, CAPRIN1, CAPZA2, CCDC124, CCT3, CCT6A, CDK1, CELF1, CIT, CNOT1, CPSF3, CSDE1, DDX17, DDX39B, DDX3Y, DHX33, DHX36, DPYSL3, EIF2AK2, EIF2S1, EIF3B, ELP2, FAM120A, FLNA, FXR1, FXR2, G3BP1, HNRNPA3, HNRNPH2, HNRNPUL1, HSP90AA1, IGF2BP3, IK, KHSRP, LARP1, LARP1B, LARP4, LARP4B, LIN28A, MACROH2A2, MAGED1, MBNL1, MCM5, MCM7, MFAP1, MOV10, MYO1C, NSUN2, NUP205, NUP93, NUP98, PARN, PCNA, PDIA3, PGAM5, PHB2, PPIG, PPP1R18, PPP2R1A, PRKRA, PRPF6, PSPC1, PTBP3, PURA, RBM15, RFC3, RFC4, RPL14, RPS19, RPS24, RPS8, SAFB2, SF1, SIPA1L1, SMU1, SNRPF, SPATS2, SPATS2L, SPECC1L, SRRT, SUGP2, SUN1, TCP1, TMOD3, TRIM21, TSLIG3A, UBA1, VCP, YBX1, YBX3, ZC3H11A, ZC3H14

Column: LSA-2018-00280_TableS1.xlsx-SG_Proteome-Overlap_with_clone_1c
Genes (62): AKAP8L, ALDH18A1, ANXA6, AQR, ARPC1B, CAPRIN1, CAPZA2, CCT3, CCT6A, CDK1, CIT, DDX17, DDX39B, DHX33, DPYSL3, EIF2S1, EIF3B, FLNA, FXR1, HNRNPH2, HNRNPUL1, HSP90AA1, IGF2BP3, IK, KHSRP, LIN28A, MAGED1, MBNL1, MCM5, MCM7, MOV10, MYO1C, NSUN2, NUP205, NUP93, NUP98, PARN, PCNA, PDIA3, PGAM5, PHB2, PPP1R18, PPP2R1A, PRKRA, PRPF6, PSPC1, RBM15, RFC3, RFC4, RPL14, RPS19, RPS8, SIPA1L1, SMU1, SPECC1L, SUN1, TCP1, TMOD3, TSLIG3A, VCP, YBX1, ZC3H11A

Column: LSA-2018-00280_TableS1.xlsx-SG_Proteome-Overlap_with_clone_2e
Genes (59): ALDH18A1, AQR, CAPRIN1, CCT3, CCT6A, CDK1, DDX17, DDX39B, DHX33, DPYSL3, EIF2S1, EIF3B, FAM120A, FLNA, FXR1, FXR2, G3BP1, HNRNPA3, HNRNPUL1, HSP90AA1, IGF2BP3, IK, LARP1, LARP1B, MAGED1, MCM5, MCM7, MOV10, MYO1C, NSUN2, NUP205, NUP93, NUP98, PARN, PCNA, PDIA3, PGAM5, PHB2, PPP2R1A, PRPF6, PTBP3, RBM15, RFC3, RFC4, RPL14, RPS19, RPS24, RPS8, SIPA1L1, SMU1, SPATS2, SPATS2L, SUN1, TCP1, TSLIG3A, UBA1, VCP, YBX1, ZC3H11A

Column: LSA-2018-00280_TableS1.xlsx-SG_Proteome-Overlap_with_clone_3b
Genes (75): ADAR, AKAP8L, ALDH18A1, AQR, CAPRIN1, CCDC124, CCT6A, CELF1, CNOT1, CPSF3, CSDE1, DDX17, DDX39B, DDX3Y, DHX33, DHX36, EIF2AK2, ELP2, FAM120A, FXR1, FXR2, G3BP1, HNRNPA3, HNRNPH2, HNRNPUL1, HSP90AA1, IK, KHSRP, LARP1, LARP1B, LARP4, LARP4B, LIN28A, MACROH2A2, MAGED1, MBNL1, MCM5, MCM7, MFAP1, MOV10, NSUN2, NUP205, NUP93, NUP98, PARN, PCNA, PGAM5, PPIG, PRKRA, PRPF6, PSPC1, PTBP3, PURA, RBM15, RPL14, RPS19, RPS24, RPS8, RTRAF, SAFB2, SF1, SMU1, SNRPF, SPATS2, SPATS2L, SRRT, SUGP2, SUN1, TCP1, TRIM21, TSLIG3A, YBX1, YBX3, ZC3H11A, ZC3H14

Column: LSA-2018-00280_TableS1.xlsx-SG_Proteome-SG_Interactors_identified_for_all_clones
Genes (33): ALDH18A1, AQR, CAPRIN1, CCT6A, DDX17, DDX39B, DHX33, FXR1, HNRNPUL1, HSP90AA1, IK, MAGED1, MCM5, MCM7, MOV10, NSUN2, NUP205, NUP93, NUP98, PARN, PCNA, PGAM5, PRPF6, RBM15, RPL14, RPS19, RPS8, SMU1, SUN1, TCP1, TSLIG3A, YBX1, ZC3H11A

Column: LSA-2018-00280_TableS1.xlsx-PrLD-Human_PrLD_containing_proteins
Genes (239): AAK1, ACBD3, ADAM29, ADPRHL1, AGAP3, AMOT, ANXA11, ANXA7, ARID1A, ARID1B, ARID2, ARPP21, ATN1, ATRX, ATXN1, ATXN2, ATXN2L, BCL9, BCL9L, BICRAL, BMP2K, BPTF, BRD4, BSN, C1orf94, CAPRIN1, CCNK, CDK19, CDSN, CELF4, CHD7, CHD9, CITED2, CIZ1, CLINT1, CLOCK, CNOT2, CPEB2, CREB5, CREBBP, CSTF2, CSTF2T, DACH1, DAZ1, DAZ2, DAZ3, DAZ4, DAZAP1, DDX17, DDX5, DHX9, DLX2, DLX6, DMKN, DROSHA, DSPP, EBF1, EBF3, EIF4G3, ENAM, EP300, EP400, EWSR1, EYA1, EYA2, EYA4, FAM168B, FLG2, FOXA1, FOXA2, FOXJ3, FOXO1, FOXP1, FOXP2, FUBP1, FUS, GAR1, GRINA, HDX, HERPUD2, HGS, HNRNPA0, HNRNPA1, HNRNPA1L2, HNRNPA2B1, HNRNPA3, HNRNPAB, HNRNPD, HNRNPDL, HNRNPH1, HNRNPH2, HNRNPH3, HNRNPU, HNRNPUL1, HNRNPUL2, HRNR, ILF3, IRS4, KAT6A, KAT6B, KCNMA1, KCNN3, KLF18, KMT2D, KMT2E, KRT1, KRT10, KRT2, KRT3, KRT76, KRT77, KRT9, LATS1, LENG8, LGALS3, MAML1, MAML2, MAML3, MED12, MED12L, MED15, MIDEAS, MPLKIP, NCOA1, NCOA2, NCOA3, NCOA5, NCOA6, NFAT5, NFYA, NFYC, NIPBL, NR2F1, NUP153, PAXIP1, PCF11, PDCD6IP, PEF1, PHC1, PHC2, PHC3, PKNOX2, PLSCR1, POLR2A, POU2F1, POU6F2, PRB1, PRB2, PRB3, PRB4, PRH1, PRH2, PRPF40A, PRR4, PSPC1, PYGO1, PYGO2, QRICH1, R3HDM1, R3HDM2, RBM14, RBM33, RFX1, RFX6, RPTN, SATL1, SCYL2, SEC23IP, SEC24A, SEC24C, SEC24D, SEC31A, SETD2, SF1, SFPQ, SGTA, SMAP1, SMAP2, SMARCC1, SMG6, SMG7, SOX2, SOX9, SP1, SP2, SP3, SP4, SS18, SS18L1, SSBP2, SSBP3, STAM, STAM2, SUPT20H, SUPT5H, SUPT6H, SYN1, SYN3, SYNRG, SYP, TAB2, TAB3, TAF15, TARDBP, TBP, TBR1, TCERG1, TCF20, TET2, TFG, TIA1, TIAL1, TMBIM1, TNRC6A, TNRC6C, TOB1, TOX3, TRERF1, TRIM24, TRIM33, TSC22D1, TSLIG3A, TSLIG3B, TUT4, UBQLN1, UBQLN2, UMODL1, USF3, WDR33, WWTR1, YIPF5, YLPM1, YTHDF1, YTHDF2, ZCCHC2, ZMIZ1, ZNF207, ZNF384, ZNF853

Column: LSA-2018-00280_TableS1.xlsx-PrLD-Overlap_with_NM-HAsol
Genes (11): ATXN2L, CAPRIN1, DAZAP1, DDX17, EBF3, GAR1, HNRNPH2, HNRNPUL1, PRPF40A, PSPC1, TSLIG3A

Column: LSA-2018-00280_TableS1.xlsx-PrLD-Overlap_with_NM-HAagg
Genes (17): CAPRIN1, CDK19, CITED2, DDX17, EBF3, GAR1, HNRNPA3, HNRNPH2, HNRNPUL1, NIPBL, NUP153, PRPF40A, PSPC1, SF1, SUPT5H, TSLIG3A, UBQLN2
